Paper: PMC9861558
Gene lists read by software from the paper's tables and supplementary files (Rummagene). Names were converted to human gene symbols, whatever the organism studied; row order is not kept.

Column: jcdd-10-00004.nxml--Gene
Caption: Subsequently, it was demonstrated that dysfunction of sodium, calcium, and potassium ATP-dependent ion channels (**Table 2**)  Gene defects associated with ERP/ERS, and the corresponding changes of ion channel function [1,3]KCNJ8ABCC9CACNA1C,CACNB2bCACNA2D1SCN5ASCN10A
Genes (5): ABCC9, CACNA2D1, KCNJ8, SCN10A, SCN5A
